Source: Rummagene, which extracts columns of genes from supplementary tables. Genes are given as human symbols even where the study used another organism, and not in the table's order.

Genes (6): MBD1 MBD2 MBD3 MBD4 MECP2 ZBTB4
Column: fgene-07-00115.nxml--Protein
Caption: Table **6**  Summary of disease-related MBP alterationsMECP2MBD1MBD2MBD3MBD4KAISOZBTB4ICBP90NIRF

Paper: PMC4914596
